Paper: PMC11150407 (part 21 of 37)
Gene lists read by software from the paper's tables and supplementary files (Rummagene). Names were converted to human gene symbols, whatever the organism studied; row order is not kept.

Column: 41467_2024_48953_MOESM6_ESM.xlsx-Table_S3-5-Unnamed_12
Genes (855): ABAT, ABCA12, ABCA6, ABCB11, ABCC1, ABCC9, ACACA, ACAT2, ACLY, ACOX3, ACSL1, ACSL4, ACSL5, ACTA1, ACTB, ACTN1, ADCY1, ADCY10, ADCY2, ADCY4, ADCY5, ADCY6, ADCYAP1, ADI1, ADM2, ADRA2A, ADRB2, ADSS2, AGO3, AGPS, AGT, AGTR1, AGTR2, AHCYL1, AIFM1, AIMP2, AKT1, AKT1S1, AKT2, AKT3, ALDH1A2, ALDH2, ALDH3A2, ALDH5A1, ALDOC, ALG12, ALG13, ANAPC1, AP1B1, AP1G1, AP2S1, APC, APH1A, APOA1, APOC2, APTX, AQP2, AQP5, AR, ARHGAP26, ARHGAP4, ARHGAP5, ARHGEF2, ARHGEF3, ARPC1A, ARPC3, ARR3, ARSL, ASAH1, ASB9, ASS1, ATF1, ATF2, ATF3, ATF4, ATG16L1, ATG4C, ATM, ATP11A, ATP1A4, ATP1B1, ATP1B2, ATP2A1, ATP5F1B, ATP6V1B1, AUH, AVP, AXIN1, B3GALT6, B3GNT2, B3GNT6, B4GALT2, BAX, BCAN, BCL2, BCL2L1, BCR, BDKRB1, BHLHE40, BIRC3, BLOC1S6, BMP1, BMP2, BMP6, BMP7, BMPR1B, BPNT1, BRAF, BRCA1, BTC, BUB1B, C3, C5, C7, CA1, CA9, CACNG4, CALM1, CALM2, CALM3, CALR, CAMK2D, CAMK4, CANX, CAPN12, CAPN13, CASK, CASP1, CASP7, CAV1, CBS, CCL4, CCNA1, CCNB2, CCNE1, CCP110, CD207, CD247, CD28, CD3D, CD4, CD40, CD40LG, CD44, CD47, CD7, CD8A, CDC20, CDC25B, CDC25C, CDC26, CDC37, CDC42, CDC45, CDC6, CDH18, CDK1, CDK2, CDK3, CDK6, CDK7, CDK9, CDX1, CEP43, CFHR3, CFTR, CHAT, CHMP4B, CHMP4C, CHRM1, CHRNA9, CHRNG, CLDN10, CLDN4, CLNS1A, CLPS, CNOT2, CNOT4, CNOT6, CNTF, CNTN1, COASY, COL1A1, COL1A2, COL24A1, COL4A1, COL4A2, COL4A6, COL5A2, COL9A1, COL9A3, COMT, CP, CPEB1, CREB1, CRK, CRKL, CTH, CTNNA2, CTPS2, CTSS, CUL4A, CUX1, CXCL10, CXCL12, CXCL13, CXCL8, CXCR4, CYBB, CYCS, CYP11A1, CYP11B1, CYP1A1, CYP1A2, CYP27A1, CYP2C8, CYP2D6, CYP2U1, CYP39A1, CYP8B1, DDC, DDOST, DDX11, DEFA4, DEPDC1B, DES, DGKG, DGKK, DHCR7, DLG2, DLL4, DNAJC6, DNM1, DNM2, DOCK11, DOLK, DPM2, DUSP7, E2F1, EEF1A1, EEF1G, EEF2K, EFNA1, EGFR, EIF2AK2, EIF2S1, ELF1, ELMO1, ELOVL4, ELOVL7, ENTPD6, ERCC3, EREG, ERN1, ESR2, ETV6, EXOSC1, EXOSC9, EXT2, EZR, F13B, F2, F3, F5, F7, F9, FADD, FADS1, FANCG, FAS, FBP2, FCGR3B, FDX1, FER, FEV, FGD1, FGF16, FGF2, FGF20, FGF4, FGF5, FGF7, FGFR1, FKBP1A, FKBP6, FLAD1, FLNA, FNTA, FOS, FOXO3, FOXP3, FRS2, FSTL1, FUBP1, FYN, GABRA6, GABRG3, GAS6, GATM, GBA1, GCK, GCLC, GCLM, GFAP, GHRH, GIP, GIPC1, GJB5, GJD2, GLA, GLB1, GLI2, GLO1, GLS, GLUD1, GMPS, GNAI1, GNAI3, GNAO1, GNAQ, GNB1, GNB4, GNB5, GNG12, GNG2, GNG8, GNGT2, GP1BA, GP5, GPC1, GPI, GPRC5C, GPX5, GPX7, GRB10, GRB2, GRHL1, GRIN1, GRIN3A, GRK1, GRK2, GRK6, GSK3A, GSTA2, GTF2F1, GTF2F2, GTF2H2, GTF2H3, GTF2H4, GYG2, H1-2, H2AB1, H2AC20, H2BC9, H3-4, H3Y1, H4C1, H4C2, HADHB, HAS1, HCN4, HDAC5, HIC1, HIF1A, HLA-DPB1, HLA-DQB1, HLA-DRB1, HLA-F, HMBS, HMGB2, HMGCR, HMOX1, HNF1A, HNRNPK, HNRNPL, HRAS, HS3ST4, HSP90B1, HSPA1A, HTR3A, HTR4, HTR5A, IAPP, ICAM1, ID1, IDO2, IDS, IFNA10, IFNG, IFNL3, IGF1, IGF1R, IGFBP3, IGL, IKBKB, IL12A, IL1A, IL1B, IL1RAP, IL2, IL2RG, IL3, IL3RA, IL4, IL5, IL6, IL6ST, IL7, IMMP1L, INSM1, IRF1, IRF3, ITGA10, ITGA2, ITGA8, ITGA9, ITGB1, ITPKB, ITPR1, IYD, JAK1, JAK2, JPT1, KALRN, KAT2B, KCNB2, KCNG2, KCNK2, KCNK3, KDELR3, KERA, KIF20A, KIF4A, KITLG, KLF4, KLK3, KRAS, L2HGDH, LAMB1, LAMB2, LATS2, LCK, LCP2, LEP, LIFR, LIPC, LPAR1, LPAR4, LPCAT4, LPIN1, LPIN2, LRP2, LRP5, LSM10, LSM7, LTC4S, LYZ, MADD, MAML2, MAN1C1, MAP2, MAP3K14, MAP3K5, MAPDA, MAPK1, MAPK10, MAPK11, MAPK12, MAPK13, MAPK14, MAPK15, MAPK3, MAPK8, MAPK9, MAPKAPK2, MAPT, MAS1, MCM3, MCM4, MCM5, MED13L, MED7, MED8, MGAT4B, MIS18A, MMP13, MMP14, MPG, MTA1, MTMR2, MTMR3, MTNR1A, MTOR, MUC3B, MUTYH, MYH2, MYH6, MYL1, MYL2, MYL3, MYL6, MYL9, MYLK, MYO9B, NAGK, NCF1, NCOR1, NCOR2, NCSTN, NECTIN2, NECTIN3, NEIL3, NEU2, NFATC1, NFATC2, NFATC3, NFIA, NFIC, NFKB1, NFKB2, NFKBIA, NFKBIB, NGEF, NINJ1, NME1, NMT1, NNT, NOTCH1, NR1D1, NR2C1, NR2F6, NRG2, NSFL1C, NTSR1, NUDT16L1, NUDT21, NUP133, NUP205, NUP210, NUP93, NUP98, OAS3, OPLAH, OR1N1, OR4K14, OR6T1, ORAI1, ORC3, P2RY4, PABPC1, PABPN1, PAK6, PALB2, PAOX, PARVA, PAX7, PCNA, PDE3A, PDE7B, PDE9A, PDK3, PFKL, PGP, PHF5A, PHPT1, PIGB, PIGL, PIK3C3, PIK3CA, PIK3CB, PIK3R1, PIKFYVE, PIP5K1C, PISD, PKP1, PLA2G3, PLA2G4A, PLA2G4B, PLA2G4D, PLAAT1, PLAUR, PLCB1, PLCB2, PLCB3, PLCD1, PLEC, PLIN2, PLXNA2, PLXNA3, PMAIP1, PML, POLA2, POLD4, POLE2, POLR1C, POLR1D, POLR2A, POLR2I, POLR3A, POLR3E, POLR3F, POMC, PON1, POR, POT1, PPA2, PPARG, PPIC, PPID, PPP1CA, PPP2CA, PPP2R1A, PPP2R3B, PPP2R5C, PPP3CC, PRAM1, PRDX6, PREB, PRKAA1, PRKAA2, PRKAB1, PRKACA, PRKACB, PRKAG1, PRKAR1A, PRKAR1B, PRKAR2B, PRKCA, PRKCB, PROS1, PSMA4, PSMC1, PSMC2, PSMC3, PSMC4, PSMC5, PSMD10, PSMD11, PTCH1, PTK2, PTMA, PTP4A2, PTPN11, PTPRC, PTPRF, PTS, RAB7A, RAC1, RAC3, RACK1, RAD51, RAD51C, RAF1, RALB, RAN, RANGAP1, RAP1B, RASA1, RBL1, RBP1, RBX1, RELA, RELN, RETSAT, RFC1, RFX5, RGS17, RHCG, RIPK1, RIPK2, RNMT, ROBO3, ROCK1, RPA1, RPA3, RPA4, RPL11, RPS4Y1, RPS6KA1, RPS6KB1, RPS6KB2, RPS7, RRAGA, RRM2B, RUNX2, RUNX3, S1PR4, SAE1, SCGB1A1, SCGB3A2, SCN2B, SCNN1G, SDC1, SDC2, SDHC, SEC23A, SELL, SEPSECS, SERPINA3, SERPINE1, SGMS2, SGO1, SH2B1, SHC1, SHISA2, SIAH2, SIN3B, SKP2, SLC16A8, SLC1A4, SLC22A11, SLC22A8, SLC24A1, SLC25A10, SLC25A22, SLC25A4, SLC27A5, SLC2A8, SLC35D1, SLC39A14, SLC39A7, SLC46A1, SLC5A7, SLC6A12, SLC6A3, SLC6A6, SLC7A6, SLC9A4, SLCO1A2, SMAD6, SMAD7, SMAD9, SMARCA2, SMARCA4, SMARCE1, SMC1A, SMUG1, SNCA, SNRPB, SNRPG, SNW1, SOD2, SOS1, SP1, SPATA13, SPCS1, SPCS3, SPP1, SRC, SRRM1, SRSF3, SST, ST3GAL1, ST6GALNAC2, ST6GALNAC4, STAM2, STAMBP, STEAP3, STX1A, STX6, SUCLG1, SUCLG2, SULT1B1, SULT1E1, SYN3, SYNJ1, TAAR1, TAB3, TANK, TAP2, TAS2R60, TAX1BP1, TBL1XR1, TBXA2R, TCEAL1, TCF4, TCN2, TCP1, TDP1, TF, TFDP1, TFDP2, TFPI, TGFBR1, TGFBR2, TH, TICAM2, TJP1, TLR1, TMEFF2, TNF, TNFRSF11A, TNFRSF1A, TNFSF11, TP53, TP53I3, TPH1, TPM2, TRAF6, TREM2, TRIM25, TRIP6, TRPV4, TRPV5, TSHB, TUBA4A, TUBB2B, TUBB4A, TUBG1, TYROBP, UBA52, UBC, UBE2A, UBE2B, UBE2D1, UBE2D3, UBE2K, UBE2M, UBE2N, UCHL5, UGT1A10, UGT2B4, ULBP3, ULK3, UNC5A, UPB1, UPF3A, UPP1, UQCR10, UQCRC1, UQCRC2, UQCRQ, USH1C, USP6NL, VAMP4, VAPA, VARS2, VAV1, VAV2, VAV3, VCAM1, VCAN, VEGFA, VEGFB, VIM, VNN2, WASF1, WNT9B, WRAP53, XIAP, YWHAG, YWHAZ, YY1, ZBTB33, ZFYVE9

Column: 41467_2024_48953_MOESM6_ESM.xlsx-Table_S3-5-Unnamed_13
Genes (835): AANAT, ABCA7, ABCB11, ABCG1, ABCG2, ABL1, ACAP2, ACAT1, ACP4, ACSL4, ACSL5, ACSL6, ACTA1, ACVR1B, ADAM10, ADCY1, ADCY2, ADCY3, ADCY4, ADCY5, ADCY6, ADCY9, ADH1C, ADORA1, ADORA2A, ADRA2C, ADRB1, AGO1, AGPAT3, AGT, AGTR1, AGTR2, AGXT, AHCY, AIFM1, AIMP1, AKR1B10, AKR1D1, AKT1, AKT1S1, ALDH1A3, ALDH3A2, ALDH4A1, ALDH7A1, ALDH9A1, ALDOA, ALDOB, ALG1, ALG11, ALG14, ALOX5AP, AMACR, AMER1, ANAPC2, ANPEP, AP1G1, AP2M1, APBB1IP, APC, APH1B, APLF, APOA1, APOC2, APP, AQP1, ARAF, ARHGAP31, ARHGAP39, ARHGAP5, ARHGEF1, ARHGEF4, ARHGEF7, ARHGEF9, ARPC4, ARR3, ARSF, ASS1, ATF3, ATF4, ATM, ATP1B1, ATP2B1, ATP5F1A, ATP5PD, ATP6V0D1, ATP6V0D2, ATP6V1B2, AVP, AXIN1, AZIN1, B4GALT7, BANF1, BCAR1, BCL2, BCL2L1, BHLHE40, BHLHE41, BHMT, BIN1, BMP7, BORCS8-MEF2B, BRAF, BST1, BTC, BTK, BTRC, BUB1B, C1QBP, C1QC, C4B, C4BPA, C9, CA14, CA4, CACNB1, CACNB3, CALM1, CALM2, CALM3, CALML3, CAMK1, CAMK4, CAPN1, CAPN10, CARM1, CASP2, CASP3, CASP7, CBLC, CC2D1A, CCAR1, CCDC6, CCN1, CCNE1, CCNH, CCNO, CD247, CD28, CD40LG, CD46, CD80, CD86, CD8A, CD9, CDC16, CDC25C, CDC42, CDH1, CDK1, CDK14, CDK2, CDK4, CDK5R1, CDK6, CDK7, CDK9, CDKN1B, CEBPA, CENPF, CENPH, CERK, CHEK1, CHMP2A, CHMP3, CHRM2, CHRND, CHST12, CIT, CKAP5, CLDN16, CLEC4M, CLIP1, CLSPN, CNOT3, CNOT7, COL1A1, COL1A2, COL3A1, COL4A5, COL5A1, COL5A2, COL9A3, COMP, COMT, COPA, CPE, CPEB1, CREB1, CRK, CS, CSPG5, CSTF2, CTH, CTSK, CXCL11, CXCL13, CYBA, CYCS, CYFIP2, CYP11B2, CYP1A2, CYP1B1, CYP21A2, CYP24A1, CYP26A1, CYP27A1, CYP2C8, CYP2D6, CYP3A4, CYP3A43, CYSLTR1, CYSLTR2, DBT, DCN, DCP2, DCT, DDB2, DDX39B, DEFB114, DGKI, DIAPH1, DKK4, DLG1, DNA2, DNAJC3, DNAL4, DNM3, DOK2, DOK4, DPM3, DPYD, E2F2, EFNA2, EFNB3, EIF2S3, EIF4E3, EIF4G1, EIF5, ELL, ELMO1, ENAH, EP300, EPAS1, EPB41, EPHB2, ERCC2, ERCC3, ERCC8, EREG, ESR1, ETF1, ETS2, EXOSC9, F2, F5, F7, FANCD2, FANCE, FAS, FBXW2, FER, FGD2, FGF10, FGF16, FGF5, FGFR1OP2, FGFR4, FGR, FKBP6, FKBP8, FLNC, FMOD, FN1, FOLH1, FOXO1, FOXO3, FOXO4, FRS2, FTL, FYN, FZD10, GABRA5, GABRG2, GABRG3, GALNTL6, GCK, GCLC, GCNT2, GGA1, GH1, GHR, GHRL, GJB4, GJB7, GLRX, GLUD1, GNAI2, GNAO1, GNAQ, GNAS, GNAT1, GNAZ, GNB1, GNB2, GNB5, GNG2, GNG5, GNG7, GNPAT, GNPDA1, GP1BA, GP6, GP9, GPD1, GPHN, GPI, GPR119, GPR162, GPX4, GRB14, GRB2, GRIA2, GRIA3, GRIN2A, GRIN2B, GRIN3B, GRIP1, GRK5, GRM5, GSK3B, GSTA1, GSTA5, GTF2A1, GTF2E1, GTF2F1, GTF2F2, GTF2H4, GUCA1C, GUCY1B1, H2AC18, H2BC1, H3Y2, H4C1, H4C3, HADHA, HAO2, HAS3, HCK, HEXA, HGF, HIF1A, HIP1R, HLA-DPB1, HLA-DRA, HLA-F, HMOX2, HNF1B, HNRNPM, HPRT1, HPSE, HRAS, HS3ST5, HSD17B4, HSD17B7, HSPA1A, HSPA4, HTR4, HUWE1, HYAL1, IAPP, IFI27, IFNAR2, IFNB1, IFNG, IFNL2, IGF1R, IKBKB, IKBKG, IL17A, IL1A, IL2, IL21R, IL22, IL4, IL6, IL9R, INCENP, INHA, INPP5E, IQSEC1, IRAK1, IRF1, IRF3, IRF7, ISL1, ITGA2, ITGA7, ITGAV, ITGB2, JAK1, KARS1, KAT2B, KCNH8, KCNJ14, KCNK4, KCNQ2, KIF20A, KIF5A, KIF7, KLB, KLF10, KPNA1, KRAS, KRT19, LALBA, LAMA1, LCK, LCP2, LDHA, LEF1, LEP, LFNG, LIN28B, LPCAT1, LPIN3, LRPAP1, LYZ, MADCAM1, MAML1, MAN1A2, MAN1C1, MAN2C1, MAOB, MAP3K14, MAP3K7, MAP4K4, MAPK1, MAPK10, MAPK11, MAPK12, MAPK13, MAPK14, MAPK15, MAPK3, MAPK8, MAPK8IP2, MAPKAP1, MAPKAPK2, MAPKAPK3, MAPT, MBOAT2, MCEE, MCM5, MCOLN1, MED15, MED6, MED8, MET, MGAT4C, MLC1, MMP14, MMP15, MMP16, MMP17, MMP9, MSH2, MSH4, MSX1, MTHFD1, MTHFD2L, MTMR14, MTMR3, MTOR, MUC2, MUC4, MYB, MYC, MYH7, MYL12B, MYL2, MYL6, MYL7, MYL9, MYLK, MYO10, MYOG, NCK1, NCOR1, NCOR2, NDUFS6, NEB, NECTIN1, NECTIN2, NECTIN3, NEDD4L, NELFE, NEUROG3, NFATC1, NFATC2, NFKB1, NFKBIA, NFKBIB, NFX1, NKX2-5, NME1, NME2, NOS2, NOXA1, NPPA, NR2C2, NRP1, NT5C3A, NTHL1, NTSR2, NUDT21, NUMB, NUP155, NUP210, NUP35, NUP50, NUP93, NUP98, OR4K13, OR4K17, ORC1, OSM, P4HB, PABPC1, PAFAH2, PAK1, PAX7, PAX8, PC, PCNA, PDCD4, PDE3B, PDE6G, PDE7A, PDK2, PECAM1, PF4, PFDN1, PFN2, PGM2, PHLDB2, PHOSPHO1, PI4K2B, PI4KB, PIAS2, PIGA, PIGK, PIK3C3, PIK3CA, PIK3CB, PIK3CG, PIK3R1, PIK3R2, PISD, PLA2G2A, PLA2G4A, PLA2G4B, PLA2G5, PLAT, PLCB1, PLCB2, PLCB3, PLCB4, PLCD1, PLCD3, PLCD4, PLCG1, PLXNA2, PML, PMVK, PNLIPRP3, POGLUT1, POLA2, POLD1, POLE, POLE2, POLM, POLR1A, POLR1B, POLR1C, POLR1D, POLR2A, POLR2B, POLR2J, POLR3A, POLR3B, POLR3E, POLR3F, POMC, PON3, POU4F1, PPIA, PPM1A, PPP1CB, PPP1R3C, PPP2CA, PPP2CB, PPP2R2B, PPP2R5A, PPP2R5D, PPP3CA, PRKAB1, PRKAB2, PRKACB, PRKACG, PRKAR1A, PRKAR1B, PRKAR2A, PRKAR2B, PRKCA, PRKCB, PRKCZ, PRKDC, PRKN, PRMT1, PROC, PROS1, PSAT1, PSMB5, PSMB9, PSMC1, PSMC2, PSMC3, PSMC4, PSMC6, PSMD10, PSMD11, PSMD13, PTK2, PTK2B, PTP4A3, PTPN6, PTPRC, PTPRD, RAB6A, RAC1, RAD50, RAD51, RAD51B, RAF1, RAMP3, RAN, RANGAP1, RAPGEF1, RASA1, RASGRP1, RB1, RBBP4, RBL1, RBL2, RBP1, RBP2, RBX1, RCAN1, REL, RELA, RFXAP, RGS16, RGS9BP, RHOB, RIT2, ROCK1, ROCK2, RPA1, RPL10, RPL26, RPL27, RPS27, RPS27A, RPS5, RPS6KA5, RPS6KB1, RPS6KB2, RPSA, RRAGB, RRAGD, RUNX2, SAA1, SAP30, SAR1B, SARS2, SATB1, SCD, SCN2A, SDC2, SDCBP, SEC24D, SELE, SELENBP1, SELP, SERPINE1, SERPINF2, SGK1, SHC2, SIN3A, SIPA1, SIRT1, SKI, SKP1, SLC16A3, SLC17A5, SLC1A7, SLC22A11, SLC23A2, SLC2A9, SLC30A1, SLC39A6, SLC3A2, SLC44A4, SLC5A1, SLC5A7, SLC5A8, SLC6A11, SLC6A20, SLC6A7, SLC7A5, SLCO3A1, SMAD6, SMAD7, SMAD9, SMARCA4, SMS, SNRPA1, SNRPF, SNW1, SOAT1, SOCS3, SOS1, SOS2, SP1, SPCS2, SPCS3, SPOCK2, SPR, SPRY2, SPRY4, SPTAN1, SRC, SRSF4, SRSF6, ST3GAL1, ST3GAL2, ST6GALNAC3, STAM2, STAT5A, STEAP3, STX1A, STXBP1, SUCLG1, SULT1A4, SULT1C2, SULT4A1, SUPT3H, SYN1, SYN2, SYVN1, TAB1, TAB2, TAB3, TAF1, TAF1C, TAF6L, TAGLN, TAS2R8, TBL1XR1, TBPL1, TBX5, TBXA2R, TBXAS1, TCEAL1, TEC, TFDP1, TFF3, TGFBR1, TGFBR2, TH, THEM4, TICAM1, TJP2, TLR2, TLR3, TNF, TNFRSF17, TNFRSF1A, TNFRSF1B, TNFSF10, TNFSF4, TOB1, TP53, TRAF6, TRMT1, TSG101, TUBA4A, TUBB2B, TUBG1, TXNIP, UBA52, UBB, UBE2D1, UBE2L3, UCK2, UGGT2, UGT1A10, UGT2B28, UGT2B7, ULBP2, ULK3, UPB1, UROD, VAMP2, VAMP7, VAPB, VAV1, VAV3, VEGFA, VEGFB, VEGFC, VIP, VPS25, VPS28, WDR77, WT1, WWP1, XCL2, XIAP, XRN1, ZAP70, ZNF318, ZSCAN26, ZWINT, ZYX

Column: 41467_2024_48953_MOESM6_ESM.xlsx-Table_S3-5-Unnamed_14
Genes (795): AANAT, ABCC9, ABCG1, ABI2, ACADM, ACO2, ACOX1, ACOX2, ACOX3, ACP1, ACP5, ACSL4, ACSM4, ACTA1, ACTA2, ACTG2, ACVR2B, ACY3, ADA, ADAM17, ADCY1, ADCY2, ADCY3, ADCY4, ADCY5, ADCY8, ADCY9, ADH1B, ADORA2A, ADPRM, ADRA2B, ADRB2, AGPAT4, AGRN, AGT, AGTR1, AGTR2, AHCYL2, AHSP, AIMP1, AKAP9, AKT1, AKT1S1, AKT2, AKT3, ALDH18A1, ALDH1A3, ALDH3A1, ALDH6A1, ALDH7A1, ALDOA, ALG10, ALG13, ALG2, ALOX5, AMACR, APH1A, APOA1, APOC2, APOE, AQP6, ARHGAP30, ARHGAP5, ARHGEF2, ARHGEF4, ARHGEF6, ARHGEF7, ARSD, ASS1, ATF1, ATG4B, ATM, ATP1A3, ATP1B2, ATP5F1E, ATP6V0D1, ATP6V1A, ATR, AVP, AXIN2, B2M, B4GALT5, BAX, BCAR1, BCL2, BCL2L1, BCL2L11, BHLHE40, BHMT, BIRC2, BLOC1S1, BLVRB, BMP2, BMP7, C1QB, C3, C4BPA, C5, C8A, CACNA2D4, CACNB4, CALM1, CALM2, CALM3, CAMK1, CAMK2B, CAMK2D, CAMK4, CAPN13, CAPN14, CARM1, CAT, CBLB, CBLC, CCNA2, CCNB1, CCND3, CCNE1, CCNT1, CCR5, CCT6A, CD200, CD247, CD28, CD2AP, CD4, CD40LG, CD55, CD69, CD8A, CDC16, CDC25B, CDC25C, CDC27, CDC42, CDK1, CDK2, CDK4, CDK5, CDK5R1, CDK6, CDK7, CDK9, CEBPB, CENPE, CENPI, CERK, CES2, CHEK1, CHMP4B, CHPT1, CHRNE, CHST13, CHST6, CITED2, CLDN15, CNOT4, CNOT8, CNR2, CNTN1, CNTRL, COL1A1, COL1A2, COL4A1, COL4A4, COL5A1, COL5A2, COL5A3, COL9A3, COPS5, COX6C, CP, CPD, CPS1, CPT1C, CREB1, CSF2, CSNK2B, CSPG4, CSTF1, CTLA4, CTNNA1, CTNND1, CTPS1, CTTN, CUL2, CXCL10, CXCL12, CXCL16, CXCL8, CYCS, CYLD, CYP11B2, CYP1A1, CYP1A2, CYP21A2, CYP24A1, CYP2A6, CYP2C9, CYP3A5, CYP4A11, DAP3, DCP1B, DEFB136, DES, DGKH, DHCR24, DISP1, DKC1, DLG4, DMC1, DNAJB11, DNM2, DNMT1, DOCK1, DOCK10, DOCK2, DOK5, DPF2, E2F3, EDAR, EGFR, EHD4, EIF2S1, EIF2S2, EIF4E2, EIF4G1, EIF6, ELOVL7, ENOPH1, ENPP1, ENTPD8, EP300, EPHA2, EPS15, ERCC1, ERCC3, ERCC6, ESR1, ESR2, ETHE1, ETV5, ETV6, EVL, EXOSC4, F12, F5, F9, FABP4, FABP6, FANCD2, FANCG, FAS, FAU, FBP1, FBP2, FCER1G, FES, FGA, FGD3, FGF23, FGF8, FGL2, FGR, FKBP1A, FN1, FOXA3, FOXO1, FOXO3, FOXO4, FSHR, FUT1, FXYD2, G6PC3, GAB1, GABRA4, GABRG2, GALE, GALNTL5, GART, GAS2, GATM, GBP1, GGA3, GH1, GH2, GJA3, GJB7, GLA, GLUD2, GMPPA, GNAI1, GNAI3, GNAL, GNAO1, GNAQ, GNAS, GNB1, GNB3, GNB4, GNB5, GNG13, GNG4, GNGT1, GP9, GPC4, GPD2, GPRC5B, GPX7, GRB2, GRIA1, GRIN2A, GRIP2, GSK3B, GSTA1, GSTA4, GTF2F1, GTF2F2, GTF2H3, GTF2H4, GUCA1B, GUSB, H1-3, H2AB1, H2AC20, H2BC3, H2BC9, H4C8, HBEGF, HCN4, HDAC5, HDAC6, HIC1, HK1, HLA-DRA, HLA-DRB1, HNF1A, HNRNPK, HPSE2, HRAS, HS3ST2, HS3ST3A1, HSD17B6, HSD17B7, HSPA1A, HTR1A, ID3, IFI27, IFIH1, IFNA6, IFNG, IGF2, IKBKB, IKBKE, IKBKG, IL1A, IL1B, IL2, IL2RA, IL2RG, IL3, IL5, IL6, IL6ST, INS, INSIG2, IRF2, IRF4, IRF7, ITGA10, ITGA11, ITGA2B, ITGA6, ITGAE, ITGB1, ITGB8, ITPR2, IVD, JAK1, JAK2, KARS1, KAT2A, KAT2B, KCNAB1, KCNH1, KCNJ15, KCNQ3, KDR, KIF20A, KIF2C, KIF5A, KIT, KITLG, KLF4, KNL1, KRAS, KRT17, L1CAM, LAMC2, LAMTOR5, LCK, LDHAL6A, LEF1, LEP, LIN9, LPAR6, LPIN1, LRP1, LRRFIP1, LTB4R2, MAD2L1, MAML3, MAN1A2, MAN2B1, MAN2B2, MAOA, MAP3K14, MAP3K20, MAP3K7, MAP3K8, MAPK1, MAPK10, MAPK11, MAPK12, MAPK13, MAPK14, MAPK3, MAPK8, MAPKAPK2, MARCKS, MASP2, MBOAT1, MCM4, MCM6, MED7, MFNG, MGAT5, MLH3, MLST8, MMP11, MMP13, MMP14, MMP16, MMP9, MRE11, MSRA, MSX2, MTHFD1, MTMR4, MUC1, MYBPC1, MYD88, MYH6, MYH8, MYL2, MYL9, NAGLU, NCAPD2, NCF1, NCF2, NCK2, NCOR1, NDUFB10, NDUFB11, NDUFS5, NECTIN1, NECTIN2, NELFCD, NEUROG3, NFASC, NFATC1, NFATC2, NFE2L2, NFKB1, NFKBIA, NFKBIB, NKD1, NLRP3, NMNAT2, NMT1, NOTCH2, NR3C1, NRAS, NRG4, NRK, NT5C1A, NTHL1, NTSR1, NUP42, NUP50, NUP93, OR4K15, OR4K17, P2RY2, P4HB, PABPC1, PAFAH1B1, PAK1, PCF11, PDE6B, PDE7B, PDHB, PDSS2, PECAM1, PEX12, PF4, PFDN2, PFN1, PFN2, PGM1, PHF5A, PHLDB1, PHOX2B, PI4K2A, PI4KA, PI4KB, PIAS2, PIGL, PIGN, PIK3CA, PIK3CB, PIK3CG, PIK3R1, PIK3R5, PIK3R6, PIN1, PKN1, PLA2G10, PLA2G4A, PLA2G4B, PLA2G5, PLCB1, PLCB3, PLCG1, PLCH2, PLG, PLOD1, PLPP1, PLXNA1, PLXNB3, PML, PMP22, POLA1, POLA2, POLD1, POLD2, POLE2, POLE3, POLL, POLR1D, POLR1E, POLR2K, POLR3B, POLR3C, POLR3D, POLR3F, POLR3G, PON2, POU4F2, PPM1A, PPP2CA, PPP2CB, PPP2R5A, PPP2R5B, PPP2R5D, PPP2R5E, PPRC1, PRDM9, PREB, PRKAA1, PRKAA2, PRKAB2, PRKACG, PRKAR1A, PRKAR1B, PRKAR2A, PRKAR2B, PRKCA, PRKCZ, PRKD1, PROC, PSAT1, PSMA3, PSMA5, PSMC1, PSMC3, PSMC5, PSMD10, PSMD11, PSMD12, PSMD13, PTGDR, PTGS1, PTK2B, PTPN11, PTPN5, PTPN6, PTPRA, PTPRB, PTPRC, QKI, RAC1, RAD51, RAF1, RALA, RALB, RAN, RAPGEF4, RAPGEF5, RARA, RARB, RASA1, RB1, RBBP4, RBBP7, RBCK1, RBL1, RBL2, RBP2, RBX1, RCAN2, RDH12, RDH5, REN, RFNG, RGS19, RHEB, RHOC, RIMS1, RIPK1, RIPK2, RIT1, RNF41, ROBO1, ROCK1, ROCK2, RPA1, RPL13, RPL28, RPL29, RPS2, RPS27A, RPS6KB1, RSU1, RUNX2, RXRA, S100A12, S100A6, S1PR2, S1PR5, SAA4, SARS2, SATB1, SCD, SCT, SDC1, SDHA, SEC11C, SEC61G, SELL, SERPINE1, SERPING1, SFRP4, SGMS1, SH2B3, SH3GL2, SHC3, SHMT1, SIRT3, SKAP2, SKP1, SKP2, SLC17A2, SLC1A5, SLC22A12, SLC25A13, SLC39A8, SLC44A5, SLC6A1, SLC6A5, SLC6A9, SLC7A6, SLC7A7, SLC8A1, SLC9A3, SLC9A5, SLPI, SMAD6, SMAD9, SNAI2, SNAP25, SNRPA, SNRPE, SNRPF, SNRPG, SOAT1, SOS1, SP1, SPCS1, SPCS2, SPON2, SPRY2, SPRY3, SPTAN1, SPTBN4, SQSTM1, SRC, SRP72, SRRM1, SRSF3, SRSF7, ST3GAL2, STAR, STEAP3, STK26, STX1A, STX5, SULT1A3, SULT1E1, SYN1, TAAR2, TAB2, TAF1, TAF1A, TAP1, TAS2R7, TBPL2, TCEA1, TEK, TERT, TF, TGFBR1, TGFBR2, TH, TICAM2, TIMM13, TIMP1, TJP1, TLN1, TLR9, TNFRSF11B, TNFRSF1B, TNFSF10, TNFSF11, TNIK, TNRC6A, TOLLIP, TP53, TP53I3, TRADD, TRAF6, TRB, TRIB3, TRIM25, TRPV6, TSC2, TUBA1C, TXNIP, UBA52, UBC, UBE2B, UBE2K, UCP1, UGGT1, UGT1A10, UGT1A3, UGT2B7, ULK1, ULK2, UQCRC2, USF2, USP6NL, UST, VAMP2, VAMP8, VAV2, VAV3, VCAN, VEGFA, VIM, VIP, VPS28, WEE1, WNT9B, XIAP, XPO1, XPO5, XRN2, YWHAE, YWHAG, YWHAZ, ZFP36, ZNF274, ZNFX1, ZSCAN25

Column: 41467_2024_48953_MOESM6_ESM.xlsx-Table_S3-5-Unnamed_15
Genes (796): A2M, A4GALT, ABAT, ABCA4, ABCB11, ABCC1, ABCG1, ABCG4, ABCG5, ABI2, ABRAXAS1, ACACB, ACADM, ACOX1, ACOX2, ACOX3, ACSL5, ACSM3, ACTA2, ACVR2B, ADA, ADCY1, ADCY2, ADCY3, ADCY4, ADCY5, ADCY7, ADCY9, ADH1A, ADH1C, ADORA2A, ADRA1D, ADRA2B, AGA, AGPAT5, AGRN, AGTR1, AKT1, AKT1S1, ALDH3A1, ALDH3B2, ALDH4A1, ALDH5A1, ALDOA, ALG1, ALG12, AMACR, ANAPC4, AP2M1, AP2S1, APC, APEX2, APLNR, APOE, AQP3, ARAF, ARF1, ARF3, ARHGEF7, ARHGEF9, ARID1A, ARPC2, ARPC4, ARRB1, ARSL, ASAH1, ASB7, ASPH, ATF1, ATF2, ATF3, ATP1B1, ATP1B3, ATP5F1A, ATP6V0D2, ATP6V1B1, ATP6V1D, AVP, B2M, B4GALT5, B4GALT6, B4GALT7, BAX, BCAN, BCL2, BCL2L10, BCL6, BDKRB2, BET1, BHLHE41, BIRC3, BLNK, BLOC1S1, BLVRA, BMP4, BMPR1A, BORCS8, BRCA2, BTK, C4BPB, C6, CA5B, CABIN1, CACNA1C, CACNA2D3, CALM1, CALM2, CALM3, CALML3, CALR, CAMK2A, CAMK2D, CAMK4, CAPN10, CAPN11, CAPN9, CARM1, CASP3, CBLB, CCL11, CCL2, CCL28, CCNE1, CCNH, CCRL2, CCS, CD200, CD207, CD247, CD28, CD2BP2, CD34, CD4, CD40LG, CD44, CD58, CD86, CDC20, CDC42, CDH15, CDK1, CDK16, CDK2, CDK4, CDK6, CDK7, CDK8, CDKN1A, CDO1, CENPF, CENPK, CEP43, CFB, CFC1, CFL1, CHEK2, CHMP4A, CHPT1, CHRNG, CHST5, CHSY3, CLDN14, CLDN3, CLDN9, CLTC, CMTM2, CNOT1, CNR1, CNTFR, COL1A1, COL1A2, COL3A1, COL4A1, COL4A3, COL4A6, COL5A3, COL7A1, CPS1, CRCP, CREB1, CRK, CSF1, CSK, CSNK2B, CSPG5, CTNNB1, CXCL12, CXCL8, CYP11B1, CYP1A1, CYP1A2, CYP2E1, CYP3A7, CYSLTR1, DBF4, DCN, DCP1A, DCP1B, DDB1, DEFB113, DES, DGKE, DGKG, DIAPH1, DISP1, DKC1, DKK1, DLD, DLG3, DLG4, DLK1, DMC1, DNAJB11, DNASE2, DOCK1, DPEP1, DPM1, DPP4, DSE, E2F1, EFNA1, EFNB2, EGFR, EIF1, EIF4B, EIF4G1, EIF4G3, EIF4H, ELF1, ELF2, ELMO1, ELSPBP1, ENPP3, ERCC2, ERCC6, ETV7, EXOSC3, EXOSC4, EZH1, F2RL3, F7, F9, FADD, FARP1, FAS, FASN, FBP1, FGD4, FGF1, FGF23, FGF9, FGFR1, FOS, FOSL1, FOXA2, FOXO3, FRAT1, FUT3, FXYD2, FYN, FZD10, GALNT13, GAPDH, GART, GFRA1, GGA2, GGCX, GH1, GH2, GIPR, GJB6, GJB7, GLRB, GLUD1, GLUL, GMPPB, GNA14, GNAI2, GNAQ, GNAS, GNAZ, GNB1, GNB2, GNB3, GNB5, GNG2, GNG3, GNG4, GNG8, GNPDA2, GP9, GPD1, GPD1L, GPX6, GRB2, GRIA3, GRIK3, GRK7, GRM1, GRM8, GSK3A, GSK3B, GSS, GSTA2, GSTA3, GSTA5, GTF2E2, GTF2F2, GTF2H4, GTF2IRD1, H2AB1, H2AC18, H2BC1, H2BC5, H4C1, H4C9, HAAO, HADHA, HDAC1, HEXB, HJURP, HK3, HLA-DOB, HLA-DQB1, HLA-DRB4, HNF4A, HNRNPD, HNRNPK, HNRNPM, HRAS, HS3ST3A1, HS6ST1, HSD17B12, HSD17B7, HSPA1A, HSPA1B, HSPG2, HYAL2, ICAM3, ID2, IDO1, IFI27, IFNA10, IFNA5, IFNG, IFNL1, IFT88, IGF1R, IGFALS, IGSF5, IKBKB, IKBKE, IKBKG, IL12RB2, IL1A, IL1B, IL23A, IL27, IL38, IL5, IL6, IL6ST, IL9, INSIG1, IRAK2, IRF1, IRF2, IRF3, IRF5, IRF9, ISL1, ITCH, ITGA10, ITGA9, ITGAV, ITGAX, ITGB1, ITGB2, ITK, ITPR3, JAK2, KCNAB2, KCNH2, KCNJ15, KCNJ16, KDELR1, KIF11, KIF4B, KIFC3, KLF4, KLF9, KPNB1, KRAS, KRT14, KRT19, LAMB1, LARS2, LAT, LATS1, LCK, LCT, LDHAL6B, LEF1, LEP, LIMS1, LMNB1, LTB4R2, MAD2L1, MADD, MAG, MAL, MAML2, MAN1A1, MAOA, MAP2K6, MAP3K7, MAPK1, MAPK10, MAPK11, MAPK12, MAPK14, MAPK3, MAPK8, MAPKAPK2, MAPKAPK3, MAPT, MAT2B, MBL2, MBOAT1, MC4R, MCM4, MCM5, MCM7, MDH1, MDM2, MED6, MED8, MET, METTL2B, MID1, MITF, MMP10, MMP12, MMP14, MMP17, MMP19, MNAT1, MSH5, MSH6, MSMO1, MUC2, MYB, MYC, MYD88, MYH3, MYH9, MYL2, MYL6, MYL9, MYLK, MYO1F, NAMPT, NBN, NCAM1, NCF1, NCK1, NCOR2, NCSTN, NDEL1, NDUFB10, NECTIN1, NECTIN4, NELFB, NEURL1, NFATC1, NFIB, NFKBIA, NFKBIE, NGEF, NHEJ1, NKD2, NLRX1, NME1, NNMT, NOD1, NOSTRIN, NOTCH1, NOX4, NPHS1, NR4A3, NR5A2, NRAS, NRG4, NUCLEOLIN, NUP205, NUP50, NUP98, OR4K14, OR4K15, OR6B1, ORAI1, OS9, OTUD5, OTX2, OXER1, P2RY1, P4HA1, PAK1, PAOX, PAPOLA, PCCB, PCNA, PDCD1, PDE1B, PDE6A, PDE7A, PDP2, PDPN, PDSS1, PECAM1, PER1, PEX2, PF4V1, PFDN4, PFKFB1, PFN1, PGF, PHB2, PHPT1, PI4KA, PIAS1, PIGM, PIGN, PIK3CA, PIK3CB, PIK3R1, PIK3R5, PIK3R6, PIP5K1A, PLA2G4B, PLA2G5, PLA2G6, PLAAT3, PLAU, PLCD1, PLCD4, PLD6, PLG, PLPP2, PLXNA1, PLXNA4, PLXNB1, PMAIP1, POLA2, POLD2, POLD3, POLD4, POLE2, POLE3, POLM, POLR1B, POLR1C, POLR1D, POLR2C, POLR2E, POLR2L, POLR3A, POLR3C, POLR3D, POLR3G, POLR3H, PPA2, PPIA, PPM1A, PPP1CA, PPP1R1B, PPP2CA, PPP2R1B, PPP2R2C, PPP3R1, PREB, PRKAA1, PRKACA, PRKACB, PRKAR1A, PRKAR1B, PRKAR2A, PRKAR2B, PRL, PROK2, PSMB11, PSMB6, PSMC1, PSMC2, PSMC6, PSMD10, PSMD11, PSMD12, PSMD13, PSMD9, PTEN, PTF1A, PTGFR, PTGS2, PTHLH, PTK2, PTPN6, PTPRB, PTPRC, PTPRE, RAB11FIP3, RAB5A, RAB7A, RABGGTA, RACGAP1, RAD1, RAD52, RAF1, RALB, RAN, RAP1A, RAPGEF1, RAPGEF3, RAPSN, RARA, RARB, RB1, REL, RELA, RELB, RET, RGS14, RGS18, RHAG, RHOB, RIT2, RND2, RNPS1, ROBO2, ROCK2, RPEL1, RPL12, RPL26L1, RPL28, RPS27A, RPS6KB1, RPSA, RRM2B, RUNX2, RXRB, S1PR1, SAA4, SAFB, SAP18, SAP30, SARDH, SCP2, SCT, SDC1, SEC61B, SELP, SERPINE1, SFRP5, SH2B2, SH3KBP1, SHC1, SHC4, SHMT2, SIKE1, SIN3B, SIRT3, SKI, SLA, SLC17A7, SLC1A6, SLC23A1, SLC25A1, SLC26A7, SLC27A4, SLC39A10, SLC39A3, SLC44A2, SLC5A1, SLC5A8, SLC6A6, SLC7A7, SLC8A2, SLC9A3, SLC9A6, SMAD6, SMAD9, SMARCA4, SNAI1, SNRPB, SNRPD3, SNRPE, SOD1, SOS1, SOS2, SP1, SP3, SP7, SPCS1, SPCS2, SPECC1L, SPP1, SPRY2, SPTBN5, SRC, SRSF3, SRSF5, ST3GAL3, ST3GAL6, ST6GALNAC5, ST8SIA6, STAMBP, STAR, STAT5A, STIM1, STUB1, STX16, STX18, STX4, STXBP3, SUGT1, SULT6B1, SUMO1, TAF1B, TAF6L, TAF9, TAPBP, TAS2R40, TDP2, TECR, TEP1, TERF2IP, TFF2, TFPI, TGFBR2, TGFBR3, TH, TIMM10, TLN1, TLR4, TNF, TNFSF11, TNRC6B, TP53, TPO, TRA, TRADD, TRAF6, TRAFD1, TREX1, TRPV6, TUBAL3, TUBB2B, TUBGCP6, UBA1, UBA2, UBA3, UBA52, UBA7, UBB, UBC, UBE2D1, UBE2D2, UBE2N, UCK1, UGP2, UGT1A10, ULK1, ULK2, UNC5D, UQCR10, UQCR11, UQCRC1, UQCRC2, VCAN, VEGFA, VEGFD, VIP, VIPR1, VPS25, VPS29, WNT16, WT1, XK, XYLT1, YAP1, YIF1A, YWHAB, ZEB1, ZNF157, ZNF267, ZNF273

Column: 41467_2024_48953_MOESM6_ESM.xlsx-Table_S3-5-Unnamed_16
Genes (778): ABCC6, ABCD1, ABCG1, ABCG2, ABL2, ABO, ACACA, ACACB, ACADL, ACIN1, ACLY, ACMSD, ACOT2, ACOX2, ACOX3, ACP2, ACSL4, ACSM1, ACSM2B, ACSS3, ACTA1, ACTA2, ACTB, ACVR2A, ACVR2B, ADAM17, ADCY1, ADCY10, ADCY3, ADCY4, ADCY5, ADCY8, ADCY9, ADH1B, ADI1, ADORA2A, ADORA3, ADRB3, AGPS, AGRN, AGTR1, AGTR2, AKR1B1, AKT1, AKT2, AKT3, ALDH1B1, ALDH3B1, ALDH5A1, ALDH9A1, ALG11, ALG2, ANAPC10, ANAPC5, ANXA8L1, AP2A2, AP3M2, APEX1, APOA1, APP, AR, ARAF, ARF1, ARF6, ARFGAP2, ARHGAP35, ARHGAP39, ARHGEF1, ARHGEF3, ARHGEF6, ARHGEF9, ARPC2, ARRB1, ARRB2, ASB7, ATF1, ATF2, ATF3, ATM, ATP1A2, ATP1B2, ATP4B, ATP5F1A, ATP6V0D1, ATP6V0D2, ATP6V1B2, ATP6V1E2, ATRIP, B2M, B4GALT3, BANF1, BAX, BAZ1B, BCAR3, BCAT2, BCL2, BCL2L1, BCL2L11, BCL2L2, BCL3, BCR, BGLAP, BHLHE41, BIRC5, BMF, BMP1, BMP2, BMP7, BMPR1B, BOK, BTC, C1QA, C3AR1, C7, C8A, CA3, CALM1, CALM2, CALM3, CALML6, CALR, CAMK1G, CAMK2A, CAMK2B, CAMK4, CAPN12, CAPN9, CARM1, CASP3, CBLC, CCL27, CCL3, CCM2, CCNB1, CCNC, CCNH, CCNT2, CD28, CD34, CD4, CD40, CD40LG, CD80, CD8A, CDC16, CDC20, CDC37, CDK1, CDK2, CDK4, CDK5, CDK5R1, CDK7, CDO1, CENPE, CENPN, CEP43, CEPT1, CETP, CFL1, CGA, CHMP4A, CHPT1, CHRM2, CHRM5, CHRNA4, CHST13, CHST4, CHST6, CHSY1, CKB, CLDN14, CLDN19, CLDN2, CLOCK, CLP1, CLTA, CLTC, CNOT2, COL1A1, COL1A2, COL3A1, COL4A2, COL4A5, COL6A1, COL9A2, COX6A2, CPE, CPEB1, CRAT, CREB1, CRK, CRLS1, CSF2, CSPG4, CTH, CTLA4, CTNNA3, CTNNB1, CTNND1, CYCS, CYP1A1, CYP1B1, CYP20A1, CYP24A1, CYP2C9, CYP2E1, CYP2F1, CYP3A4, DAGLA, DCP1A, DCP2, DDB2, DEFA1, DES, DIABLO, DIAPH1, DKK2, DLG4, DNA2, DNAJB1, DNAJB12, DNAJC6, DNASE1, DNM2, DNMT1, DOCK2, DPM2, DPYD, DPYSL2, DTX1, E2F1, EBI3, ECHDC1, EGFR, EIF2S1, EIF4B, EIF4E, EIF4G2, EIF4H, ELMO1, ERCC2, ERCC3, EVPL, EXO1, EXOC5, EXOSC2, EXOSC3, EZH2, EZR, F2, FADD, FAR1, FAS, FBP2, FBXO5, FCER2, FCGR2A, FES, FGA, FGF10, FGF19, FGF2, FOSL2, FOXA3, FOXO1, FOXO4, FOXP3, FRAT1, FRAT2, FSHR, FTL, FXYD4, FYN, GABRB3, GALK2, GALNT12, GALNT13, GAS2, GAS6, GATAD2B, GBA2, GBP3, GCK, GFAP, GHRL, GIPC1, GJA5, GLS2, GLUD2, GNA15, GNAI1, GNAI3, GNAQ, GNAS, GNB1, GNB2, GNB4, GNB5, GNE, GNG12, GNG2, GNG3, GNPNAT1, GPAT4, GPC3, GPER1, GPX6, GRB2, GRIA1, GRIA2, GRIA4, GRIK4, GRK7, GRM7, GSK3B, GSTA2, GSTA4, GTF2B, H2AC18, H2AC20, H2AC4, H2BC17, H2BC3, H4C11, HADHA, HAO1, HBB, HBP1, HDAC3, HHAT, HIF3A, HJV, HK2, HLA-DQA2, HLA-DRA, HLA-DRB4, HMGB1, HNF4A, HNRNPF, HNRNPL, HPD, HPGDS, HRAS, HS3ST3A1, HS6ST2, HSPA1A, HSPG2, HTR5A, HTR7, HYAL3, ICAM4, ID1, ID2, IFNA6, IFNA8, IFNB1, IFNG, IFNL3, IKBKG, IL12RB1, IL18R1, IL1B, IL23A, IL2RA, IL2RB, IL3RA, IL4, IL5, IL5RA, IL6, IL6ST, ILK, IMMP2L, INS, IRAK1, IRAK2, IRF1, IRF2, IRF8, IRS1, ITGA10, ITGA2B, ITGA6, ITGAE, ITGB1, ITGB7, ITPR1, JAK2, JAK3, KARS1, KAT2A, KCNAB3, KCND1, KCNJ16, KCNQ4, KHDRBS1, KIF15, KIF18A, KIF5C, KLF11, KLHL9, KLK3, KLKB1, KRAS, LAP3, LARS1, LAT, LAT2, LCAT, LCK, LDHAL6A, LDLRAP1, LEF1, LGALS13, LILRB1, LIN9, LIPF, LMNA, LPCAT4, LPIN2, LPL, LRP6, LTA, LTA4H, LTBR, MAD2L1, MAFG, MAML1, MAN2B1, MAOB, MAP3K14, MAPK1, MAPK10, MAPK11, MAPK12, MAPK14, MAPK3, MAPK9, MAPKAPK2, MAPKAPK3, MAPKAPK5, MCM2, MCM4, MCM5, MCM6, MDM2, MED7, MET, METTL2B, MGAT2, MGP, MLXIPL, MMP16, MMP23B, MMP9, MNAT1, MOB1B, MS4A2, MSH5, MT1H, MTA3, MTMR6, MUC13, MUC6, MUSK, MVD, MYB, MYC, MYL1, MYL2, MYL9, MYO18A, NBN, NCAM1, NCOR1, NCOR2, NDUFS4, NECTIN4, NEFL, NEU3, NF1, NFKBIA, NFX1, NLRX1, NME2, NMNAT1, NOD1, NOD2, NRG4, NRP1, NSL1, NTSR2, NUCLEOLIN, NUMB, NUP205, NUP50, NUP54, NUP62, NUP98, ONECUT1, OR4K14, PAFAH1B1, PAH, PAK1, PAK2, PAPSS1, PAPSS2, PARD6G, PARN, PARS2, PCCA, PCNA, PDCD5, PDE1A, PDE1C, PDE3B, PDE7B, PDIA6, PDP1, PECAM1, PER2, PEX13, PFDN5, PFKFB1, PFKP, PFN2, PFN4, PHGDH, PI4K2B, PI4KB, PIGH, PIGM, PIK3C3, PIK3CA, PIK3CB, PIK3CD, PIK3CG, PIK3R1, PIK3R3, PIK3R5, PKN1, PLA2G10, PLAAT3, PLCB1, PLCB2, PLCD1, PLCG1, PLD5, PLPP3, PLXNA4, PML, PNLIPRP1, POLD2, POLD3, POLE2, POLE4, POLL, POLR2D, POLR2E, POLR2F, POLR3A, POLR3B, POLR3D, POLR3F, POLR3H, POLR3K, POM121, PPARG, PPARGC1A, PPCS, PPID, PPP1CA, PPP1R15A, PPP2CB, PPP3CA, PPP3CB, PRKAA2, PRKACB, PRKACG, PRKAR1A, PRKAR2A, PRKAR2B, PRKCZ, PRKDC, PRKG2, PRKRA, PROC, PRSS2, PSMB3, PSMB9, PSMC1, PSMC3, PSMC4, PSMD10, PSMD11, PSMD12, PSMD14, PSMD7, PSMD9, PTGDR, PTK2, PTPN6, PTPN9, RAB5A, RAB5C, RAC2, RACGAP1, RAD50, RAD51D, RAF1, RALA, RAMP3, RAN, RAP1A, RAPGEF1, RAPGEF4, RARA, RARB, RB1, RBBP7, RBCK1, RBL1, RBP2, RBX1, RDH5, RELA, RGMA, RHCG, RIN1, RIN2, RIPK1, RIT1, RNF135, RNF220, RNMT, ROCK1, ROCK2, RPL22L1, RPL26, RPS27A, RPS3, RPSA, RRAGC, RRN3, RUNX1, RUNX2, S1PR2, SCARB1, SCLY, SCN8A, SCP2, SCT, SDC3, SELP, SEMA7A, SERPINA3, SERPINE1, SFN, SFRP2, SGK1, SH3BP2, SHC1, SIN3A, SKAP1, SLC25A12, SLC27A1, SLC27A5, SLC28A3, SLC39A2, SLC41A1, SLC44A3, SLC5A7, SLC5A9, SLC6A7, SLC7A11, SLC7A8, SLC9A6, SMAD3, SMARCD3, SNAP47, SNRNP200, SNRPA, SNRPB, SNRPC, SNRPG, SNURF, SOS1, SOS2, SOX2, SP1, SP3, SPCS3, SPTA1, SQSTM1, SRC, SRSF4, ST3GAL4, ST6GALNAC6, STAM2, STAT5A, STK11, STX3, STXBP4, SUFU, SULT4A1, TAB1, TAF1, TANK, TAS2R41, TBK1, TBL1XR1, TBPL1, TBX5, TBXA2R, TCF4, TEK, TFAM, TFF1, TFPI, TH, THOP1, TK1, TLN1, TLR3, TLR4, TM7SF2, TMED2, TNF, TNFSF8, TOMM20, TP53, TP53I3, TP73, TRADD, TRAF5, TRAF6, TRIB3, TRRAP, TUBA1B, TUBA4A, TUBAL3, TYMS, UBA52, UBE2D3, UBE2L6, UBE2M, UBE2N, UBE2T, UBE2V1, UBE2W, UCP2, UGP2, UGT1A6, UGT1A9, UGT2B28, UGT2B7, ULK1, UQCRC1, USP1, UTRN, VAMP2, VAV1, VAV3, VEGFA, VEGFB, VHL, WNT16, XCR1, XK, XRN2, XYLT2, YWHAE, YWHAG, YWHAH, ZEB1, ZNF398, ZYX
